Paper: PMC9814467
Gene lists read by software from the paper's tables and supplementary files (Rummagene). Names were converted to human gene symbols, whatever the organism studied; row order is not kept.

Column: 12951_2022_1763_MOESM1_ESM.docx-0-Gene
Caption: CD90 (92.08% and 92.64%) but not negative factors CD45 (0.26% and 4.27%, Additional file **1**)  Additional file 1: Figure S1. Identification of ADMSCyoung and ADMSCold by flow cytometric analysis by surface markers of ADMSCs.Figure S2. H&E staining of live and kidney cells in the control, TGF-β1, TGF-β1+ADMSCyoung-EV and TGF-β1+ADMSCold-EV tenocyte groups 4 weeks after treatment. Scale bar = 100 μm. Figure S3. Blood biochemistry examination of the control, TGF-β1, TGF-β1+ADMSCyoung-EV and TGF-β1+ADMSCold-EV tenocyte groups 4 weeks after treatment, n = 4. Blood chemistry data suggested no hepatic disorder induced by any EV treatment. Data are presented as the mean ± SD (ns: no significance). Figure S4. The expressions of SIRT1 in ADMSCyoung and ADMSCold were measured by western blotting.Table S1. The primers for RT-PCR assay in this experiment
Genes (48): PARP10, CXCL2, TNKS, NAPRT, MMP3, CXCL1, SIRT5, SIRT4, NNMT, IDO1, TIMP2, IL6, NMNAT2, MRC1, PARP3, NMNAT1, PARP2, PARP4, PARP12, CCL2, SIRT6, NMNAT3, TIPARP, SIRT2, KMO, CD38, NAMPT, KYNU, TIMP1, PARP1, BST1, TDO2, PARP8, CD86, MMP9, SIRT3, PARP6, SIRT7, IDO2, MT-CO2, PARP14, MMP1, SIRT1, PARP9, TLR4, HAAO, IL18, PARP11
